Paper: PMC10705802
Gene lists read by software from the paper's tables and supplementary files (Rummagene). Names were converted to human gene symbols, whatever the organism studied; row order is not kept.

Column: animals-13-03740.nxml--Gene_Expression
Caption: ACACA, IL-1, IL-6, IL-8, and TNF-α genes in the mammary tissue of Saanen goats (**Table 6**)  Gene expression (mRNA: 2−ΔΔCT method) of target genes in the mammary tissue of goats subjected to ST or CT treatments. To evaluate the effects of treatments (ST or CT) in experiment on gene expression, we calculated the fold change relative to the placebo goats (∆∆Ct) as shown: ∆∆Ct = 2 − (∆Ct ST goats − ∆Ct CT goats). Mammary biopsies were obtained at 194 days of lactation. Data are presented as means ± standard error of meanGRSODGSHGPXCATTRXIFN-γTNF-aIL-1IL-6IL-8LPIN1ACACA
Genes (7): ACACA, CAT, IL1B, IL6, LPIN1, SOD1, TNF
